Paper: PMC11476946
Source: Rummagene, which extracts columns of genes from supplementary tables. Genes are given as human symbols even where the study used another organism, and not in the table's order.

Column: ijms-25-10368.nxml-Table_1-Top_10_Upregulated_DEGs_Arranged_by_Significance
Genes (31): CAND2 B3GNT8 SLAMF1 TNIP3 PDE5A SPEG IGFBP5 SELE MMP1 GUCY1A1 YPEL3 APOLD1 CXCL8 C3orf52 REM1 CCL2 ICAM4 ANGPTL4 CSF3 GPR84 ZBTB16 TGIF1 ATG10 NR2F2 IL6 NNMT IER3 KLHDC8B IL1B SLC25A27 BCL2A1

Column: ijms-25-10368.nxml-Table_2-Top_10_Upregulated_DEGs
Genes (20): IL6 TNFAIP3 IER3 YPEL3 SELE LMOD1 MCU IL1B ITIH3 LIF RASL12 SPEG TGFB1I1 IGFBP5 ACTA2 CXCL8 CSF3 CCL2 ZBTB16 NFKBIA

Column: ijms-25-10368.nxml-Table_3-Top_10_Upregulated_DEGs
Genes (18): GSTA4 THBS1 CCL2 LIF LZTS2 IGFBP5 ABL2 PLAUR LMOD1 CAMKK1 VCL GUCY1B1 MEDAG ICAM1 IER3 IL6 RBPMS NNMT

Column: ijms-25-10368.nxml-Table_4-Top_10_Upregulated_DEGs
Genes (20): CXCL3 EHBP1L1 TPM1 FLNA TXNIP IL1B PTGS2 LMOD1 IER3 CXCL8 IL6 IGFBP5 SPEG CCL2 MUSTN1 NFKB1 TAGLN TNFAIP3 ICAM1 ACTA2

Column: ijms-25-10368.nxml-Table_5-Primers
Genes (7): BCL2 PPIA VEGFA NR3C1 TWIST2 THBD CCL2
